Paper: PMC4618999
Gene lists read by software from the paper's tables and supplementary files (Rummagene). Names were converted to human gene symbols, whatever the organism studied; row order is not kept.

Column: ppat.1005177.s008.xlsx-Sheet1-Gene
Caption: 8 HCV-infected subjects (3 with acute resolving infection and 5 with chronically evolving infection; **S4 Table**)  List of genes differentially expressed in CD39+ vs CD39– CD8+ T cells in HCV infected subjects (FDR<0.15).(XLSX)  Click here for additional data file
Genes (593): A4GALT AAK1 ABHD17B ABI1 ABO ACOT1 ACTR3B ADAM8 ADAMTS13 ADCY3 ADCY7 ADGRB3 ADGRG1 ADPRM ADRA1D ADRB2 ADTRP AGL AGPAT2 AGPAT3 AIF1 AKAP5 AKAP6 AKAP8L AKT2 ALOXE3 AMELX AMFR ANKRD2 ANKRD49 AP2M1 AP3D1 AP5M1 ARAP2 ARF6 ARHGAP45 ARHGDIA ARHGEF12 ARL5A ARNT2 ASCL2 ATF2 ATP6AP2 ATXN3L ATXN7 AURKAIP1 B3GAT1 B3GNT3 BCAT1 BCL10 BCL2L13 BEST2 BEX3 BICD2 BICDL1 BMERB1 BMI1 BMP15 BRD4 BSG BST1 BTBD2 BUB1 C1D C1QL1 C1orf56 C6orf62 CA11 CACNA2D2 CACNB3 CALR CAMK2B CAMK4 CASP8 CATSPERG CC2D2B CCDC40 CCIN CCL5 CCNE1 CCNJL CCNL2 CCR3 CCR4 CD164 CD28 CD4 CD7 CD74 CD79A CDC37 CDH7 CDK5RAP2 CDK8 CDKN1C CDKN2B CDX1 CENPO CFHR5 CHAC1 CHAF1A CHMP7 CHN1 CHST15 CHSY1 CLCF1 CLK3 CLN6 CLPB CNN1 CNN2 CNOT3 CNTFR CNTLN COL6A3 CORO2B CPEB3 CPNE7 CRBN CSF1 CSF3 CSF3R CSPG5 CTLA4 CUTC CWH43 CX3CL1 CX3CR1 CXCL13 CYP1A1 CYP2A13 CYP3A5 CYP4F11 CYRIA DCLK1 DCUN1D1 DDAH1 DDR1 DEAF1 DGCR6 DHRS9 DICER1 DIO3 DKKL1 DLG1 DLGAP1 DLGAP2 DMTF1 DNAJA3 DNAJB12 DNAJB14 DNASE1L3 DNMT3L DPY19L1 DSC2 DSG3 DSTN DTX2 DZANK1 E2F8 ECE1 EDAR EDF1 EEF1B2 EEF2 EFCAB14 EFHD2 EFNA3 EHD2 EHMT1 EIF3A EIF3C EIF4E ELF4 ELOA ENPP4 ENTPD1 EPB41 EPCAM EPPIN EPS15 ERBIN ESPN ETV1 ETV4 EVA1B F3 FABP4 FAM3C FAM8A1 FBRS FBXO9 FGF3 FGF4 FGR FKBP5 FKBP6 FLG FMO3 FOLR2 FOXL1 FSD1 FUBP3 FYCO1 GABRA2 GADD45GIP1 GALNT10 GASK1B GAST GATA4 GATAD2A GBE1 GCKR GDF10 GDNF GEMIN7 GET3 GGNBP2 GH1 GJB5 GNA15 GNAZ GNB1L GNPTAB GPR162 GPR85 GPR88 GPRC5A GREB1 GRIK2 GRK2 GRK3 GTPBP10 GUCA2B GUCY1A2 GYG2 GYPC GZMH H4C7 HAO1 HAPLN2 HDHD3 HERC5 HIPK1 HLA-DOA HLA-DRA HLX HMGCS2 HNF4A HNRNPA3 HNRNPU HOXD3 HOXD9 HRH1 HRH3 HSF1 HSPB3 HTR5A HUS1 ICOS IFNGR1 IFT54 IGF2R IL13 IL20RA IL23A INPP5K INTS1 INTS15 IQSEC3 ITM2A JAG1 JUP KCNJ16 KDM2A KDM3B KHSRP KIF1B KL KLF13 KLRD1 KLRF1 KLRG1 KRT15 KRT18 KRT20 KRT6A LGALS2 LGR5 LILRB4 LIMD2 LMCD1 LMF2 LMNB2 LMTK2 LPAR1 LRRC49 LRRC61 LTN1 LYL1 MAF MAGEB1 MAN1A1 MAP2K2 MAP4K5 MAPK1 MAPK10 MCHR1 MCM5 MCTP2 MEAF6 MECP2 MED15 MED4 MED8 MEOX1 MFGE8 MGAT4B MIA2 MICALL1 MICB MID1IP1 MLLT1 MLNR MMP26 MMP7 MOBP MRAS MRC1 MRPL12 MSN MSX1 MYB MYF5 MYH6 MYL12B MYO1E MYO7B MYO9B NAA40 NAB2 NAT9 NDST4 NFRKB NKG7 NKX6-1 NONO NOS2 NOX1 NPM1 NPTN NR1H4 NR1I2 NR2F2 NRXN3 NTRK2 NYX OBSL1 OGA OGDH OGFOD3 OR1A1 OR2J2 OR7A17 OSGIN1 OTUB1 OTUD3 P2RX1 PA2G4 PAK6 PANK3 PARD6A PASK PAX3 PBK PCNP PCSK2 PDCD1 PDE4DIP PDIA5 PDS5B PDZRN3 PEG3 PFDN6 PFKL PHEX PHOX2B PIGF PIK3CA PITX3 PKDREJ PLPPR4 PNMA2 PNPLA3 PNPLA6 POLDIP3 POLR1E POLR2E PON3 POU2AF1 POU3F2 PPID PPP1R11 PPP1R7 PPP2R1A PPP2R2B PPP2R5E PPP3CA PPP4C PRAME PRICKLE4 PRKAR1B PRODH2 PRPF38B PRRG4 PRSS23 PSMD7 PSMD8 PSTPIP2 PTCH1 PTGER1 PTP4A2 PTPA PTPN13 PXDC1 PXN PYY QKI R3HDM4 RAB11FIP5 RAB6A RAB9A RAD54L RALY RANBP9 RAP1A RAP1GAP2 RAP2B RBFOX1 RBFOX2 RBM26 RBM47 RCAN1 RCAN3 RCOR3 RETREG1 RFC5 RFPL2 RFX1 RFX2 RHBG RHOC RIOX1 RIPOR1 RNF5 ROCK1 RP2 RPL27 RPL4 RPL7 RPL8 RPS27A RPS6 RPS6KB1 RRP1B RS1 S1PR5 SAP30 SAR1A SART1 SBNO2 SCGN SCNN1A SEC13 SEC14L2 SEC22B SERPINA3 SERPINA7 SESN1 SETBP1 SFSWAP SH3GL1 SHMT2 SIRPA SLC13A3 SLC15A1 SLC17A2 SLC19A1 SLC20A1 SLC22A14 SLC25A6 SLC35G2 SLC4A4 SLC6A1 SLC6A14 SLCO4C1 SLITRK5 SLK SLTM SMAP1 SMOX SNED1 SNX24 SOX13 SOX14 SPANXA1 SPIB SPOCK3 SPRY1 SPRYD7 SRGAP3 SRM SRP9 SRSF11 SSX2IP STK26 STMN3 SYNJ2 TACC3 TAF7 TBKBP1 TBX4 TBXA2R TBXAS1 TDRD7 TEDC2 TEX11 TFDP3 TGFBR3 TGOLN2 TIAM1 TLR8 TM4SF5 TM7SF3 TMA16 TMED10 TMED9 TMEM259 TMEM59 TNFRSF25 TNNT1 TNNT2 TOMM70 TOP2A TPP1 TRIB1 TRIM29 TRIM3 TRPC4 TRPV6 TSSK2 TTC38 TVP23B TWF2 UBE2E3 UBE2G1 UBE2S UBP1 UBQLN2 UBXN1 UEVLD UFM1 UGT2A1 USE1 USP36 UXS1 VAV2 VAV3 VDAC3 VPS13A VPS13C VPS26A VPS4B WDR44 WIF1 WNT8B WSB2 WWP2 XBP1 XPNPEP2 YJU2 YTHDF2 YWHAZ ZBTB11 ZBTB48 ZC2HC1A ZEB1 ZEB2 ZNF335 ZNF358 ZNF562 ZNF592 ZNRF4
